Paper: PMC6555845 (part 2 of 2)
Gene lists read by software from the paper's tables and supplementary files (Rummagene). Names were converted to human gene symbols, whatever the organism studied; row order is not kept.

Column: 41467_2019_10482_MOESM8_ESM.xlsx-Supplementary_Data_5-Unnamed_12
Caption: found that there is no exonic SNP surpassing the genome-wide significance threshold (P < **5**)  Supplementary Data 5
Genes (1544): ADAM21, NLRP14, GLDN, LRP3, ARHGEF15, ZSWIM6, TMPRSS4, ITGAL, APOH, ELFN1, CFAP95, TPGS2, UTP4, GRM6, PROM2, MAP4K5, EPB41L2, VWF, SMLR1, CMYA5, RFX1, LAMC3, KIFC2, PREX1, ANXA9, MTIF2, RNF114, NDUFS2, RAC2, CCL24, RINT1, PTGFR, CDH2, CASP5, DNAJC7, ATP11A, GRIP1, L3MBTL4, ANXA1, MECOM, ITSN2, NCOA3, ZNF879, WDR41, MAGEF1, FAT4, CFTR, DGKD, SPTLC3, RSPH14, DSE, DKKL1, ZC3HC1, HELZ, COL26A1, DLST, TTBK1, COBL, FAM53B, PGM2L1, PLCG2, ABI3BP, TET1, LSP1, ATXN3L, ATP2B2, WDHD1, CETP, QSOX1, SP4, TAS2R30, TAF8, TUBGCP3, JAG1, PCSK6, SYT10, LRRN3, SLC35F2, PLAC8L1, CASKIN2, TMEM242, DPF1, KIF1B, MYBPC2, BCAS4, GAD1, ITLN1, TTN, RHBDF2, PLIN4, DNMT3L, PTK2B, ELMOD2, OR52E2, NIPSNAP1, PKNOX2, ABCA13, SUPV3L1, HIPK1, HDGFL1, ANKRD30A, ADAM17, REEP6, UNC79, JAG2, PHLDA1, CRB2, OXR1, TMX1, TMEM192, PLB1, CLCNKA, TJP3, IL17RA, RESF1, ZNF257, CXCL1, CARD14, PNN, MACF1, NCAM1, ABCC3, PHF19, CFAP47, SNX16, RHBG, MS4A6E, CARS1, DTL, CDCA7L, DDX41, ZSCAN21, GAK, NARF, PPP2R1A, ACSM5, ZYG11A, PRKACG, SPINK13, PRODH2, WDR1, FAM81A, NPAS2, WNK1, PLA1A, TOPAZ1, KDM6B, TRUB2, SYK, NEB, CNTLN, VEGFD, MBTD1, RNASET2, KNTC1, ZNF208, FMOD, SUMF1, LMF2, PRDM2, CELSR1, NLRC5, SPTBN5, MEP1A, ACVR1, RPP40, EGFL6, ZNF224, GABRE, ATP8B1, ADGRV1, LANCL1, PPAT, RUFY3, PTPN12, RHOD, RNF126, PLEKHG4B, SNED1, LLGL1, DCHS2, TCP11L1, CAMK2A, TMEM176B, KIF16B, TOPORS, GLS, ZNF862, CCDC102B, ADCY2, RAB17, SHANK3, SPTBN1, SLC23A1, MMAB, TSC2, SSC4D, IL27, ZNF687, CCDC73, AMOTL2, MTMR2, MYO3B, DMBT1, DNAH7, ACADSB, RHCG, ARFGAP3, SPHK1, IRAG1, NUDT16L1, BRF2, TFAM, RNFT2, PIWIL1, ASAP1, NUDT9, TARS2, CRYBG2, SPEN, PDGFRB, CNGA2, AQP8, CTNNB1, TCF7L2, SMC2, AK7, DCLK3, CYB561D1, NDUFA12, TRERF1, BMP2, PTPRB, DGKI, ELAC2, MUC16, RPAP1, PIK3C3, MUCL3, BRD9, PLA2G4F, PDE4B, KLHDC7A, CHRM2, FLNB, FSAF1, WDFY4, TCP10L, KIR3DL1, ZNF835, PARP15, SYNPO2L, ULK2, EDDM3B, YWHAQ, CDKN1A, ETS2, C16orf86, USP6, COL23A1, GPX2, MUC22, ALKBH3, HYLS1, CEP135, MICAL2, TOGARAM2, SCRIB, KIF2C, HMCN1, PAPSS1, GUCY1B1, TGM6, SYNE1, RGMA, CCHCR1, ZNF490, RDH12, CYP4Z1, RFNG, GLP1R, ADAMTS8, IFIT1B, LKAAEAR1, LAX1, AJAP1, ABCC11, NGEF, MIA3, KRR1, LY75, DMD, LZTS1, WEE1, DGKG, EMID1, SFI1, DOCK4, SMARCD1, OTOGL, MIGA2, RBM15, NDRG2, ABR, SLC35B2, LAMA1, APC2, CDH4, PLEKHN1, IGSF22, JAM2, CFAP57, ARHGAP31, VPS53, BICD1, OR2Z1, PGM2, PCDH11Y, TRIM5, SIRPB1, UBE2J1, TMEM40, ZNHIT6, UBR5, COL18A1, NUP205, MCF2L2, BARD1, ELL2, SPATA4, BORCS5, IL13RA2, HEATR5B, TMX3, UTP20, KCNE4, CHD3, AGMO, PTPN7, SRRM4, A2ML1, OR2M5, CNTN1, HIBADH, CSNK1E, IL1RAP, CYP4F3, WNK2, KDM4C, OR10H1, PTPRU, NLN, CABIN1, ALDH1A2, ZNF438, ZNF653, NGRN, HMX2, CNKSR1, TP73, ALDH8A1, LOXL4, SLC12A8, ACTL8, LYRM7, KATNIP, SLC34A1, TMC4, AMACR, KCNMB3, HGSNAT, ALG8, C3AR1, SDR16C5, REV3L, MON2, HOXB7, ARMC5, ADGRD1, PEX10, FLT3, DOCK10, AAMP, ADGRA2, SLC11A2, TMEM161B, OR12D3, IQCC, FOXRED2, NEFH, PCSK9, DPH6, MORC4, NAA40, SCUBE1, CAPN14, RBM43, SEMA6A, CATSPERB, NLRP7, CCNB3, C10orf105, TNR, LAMB1, GRM7, HNRNPLL, FRMD4B, DDX6, SHANK2, SENP2, GDPD4, H2BW1, ST6GAL2, CYLD, ZNF469, SEPTIN9, PIP5K1A, KCNS3, SERINC5, WDR20, KBTBD2, PDK4, MPI, CERS6, HECTD3, SERPINB5, OTOP2, NEFM, LRIG1, IQCE, ADGRG3, HERC6, MICA, PASD1, DNAH2, GRIK4, PRKAG2, ZNF276, BRCA2, RPS6KA2, SLC17A4, RPGR, CUBN, KICS2, WDR7, RNF185, SGPL1, DBI, JSRP1, DIPK1C, PTPN4, MSRB1, VIPR1, OR3A1, ADA, PGLS, KDM4B, ARL11, ADAMTS14, ADTRP, MYBBP1A, MS4A4A, MC5R, FANCL, SLFN13, LCLAT1, HIVEP2, EP300, KRTAP5-11, AGBL2, TMEM255B, GALNTL5, CREBBP, REG1B, NUDCD1, SEMA3E, MALSU1, RPL3, PKDCC, ADD1, LINGO3, GPR132, TADA1, SPATA6L, SLC60A1, CTAG2, UTP18, MICAL3, SLC35E3, ADAMTS6, NUGGC, KSR2, RASGEF1C, BACH2, EBF4, RAP1GAP2, SLC23A2, CAND2, DRC7, ALDH1A1, ODAD2, SEC63, FAM3C, KLHL36, OR5AU1, CPA2, ADCY7, ACTL6A, SLC25A37, CAPN12, LRPPRC, TNKS, SEMA6C, SSBP2, MYO5B, ADAMTS2, TMC3, NALCN, SLC7A6, TBCC, LTN1, KRTAP10-1, PFAS, KRTAP5-7, PECR, NSUN4, ASAH1, SLC26A11, APCDD1L, ZNF382, ABCC9, SERPINB6, TNXB, PCNX4, DNAI1, ADAMTSL1, MYH7, BRIP1, AHCTF1, ADPRHL1, NACC2, MRPL28, SNRPF, PTPRZ1, RAB11FIP3, PKHD1, UNC5C, TRABD2B, PCBP3, PRIMA1, ANO3, SCNN1A, ABCD3, LARP1B, GPSM1, TBX1, MTNAP1, ZNF576, EIF2AK3, DRC1, ARAP2, PXDNL, LRCH3, CIMIP2C, DISC1, TLR1, DNAH1, KLHL30, RNPEPL1, ARHGEF40, NEGR1, PTPRK, TMEM82, DNAAF1, USP9Y, ZNF395, GAL, PCDH15, DRD2, THEM4, IDH2, ARPC2, SUMF2, SLC15A1, CNGB1, SFTPA2, SP110, PTPRQ, B3GNT4, SANBR, MYO1F, F12, MYO9B, UNC13A, BCAS1, ADAMTS19, SOX11, DOK7, PCDH7, LYAR, PODXL, ATP13A4, CDC37L1, LILRB4, ITPR1, PEAK3, MTUS1, LMTK1, HOXD8, GMFG, C15orf62, PSMD12, SLAMF8, SMCHD1, ACTN3, STK31, TNC, SCN10A, TACC2, ATF6, PCSK4, NFASC, DHRS3, LUZP1, CAPN11, IGSF10, SEMA4C, CALR3, ZSCAN5B, SULT6B1, RP1L1, TRAPPC11, PIAS2, SCAF11, ADARB2, DMXL1, DAZAP2, SPRR3, APOL1, CHGB, LBX1, DIXDC1, CCNE2, ICA1L, VANGL2, P2RX1, OSBPL6, HEATR3, LSMEM2, TENM2, C8orf34, CANX, MEGF6, PRG4, TBXT, KCTD3, CSF2, ZNF480, IZUMO2, ADH7, TGM5, TMEM260, PHYH, ZNF175, RGS11, ANKRD11, DOCK1, CLCN1, KRIT1, NCR3LG1, IQUB, USP40, GFY, LYPLAL1, NDRG1, IGSF5, UBE3B, EXOC3L1, ATP10A, PCLO, NPAS3, AGAP1, MUC5B, SECTM1, PRR18, TMTC1, RNF111, TCAIM, CHRNA10, DBX1, NDOR1, BAIAP2, SPATC1, SAMSN1, KRT79, KATNAL1, TMEM61, FOXN4, SOS1, RABL6, NIPA1, NPY4R, SLC6A7, SF3A3, ENG, CLSTN2, HTR2A, WWC1, SPATA21, CDKN2AIP, SOX7, BIRC3, ISL2, KYAT1, TRPV3, NMS, NELL1, USH1C, COL27A1, MYT1L, GABRB1, MREG, ROBO3, MYCBP2, RDH5, GFM2, ZMYM5, CYB5R2, ALPP, KIF19, TYMS, SCTR, ARLN, PLEKHA3, NID1, SHC2, ACSF3, PIGX, GIP, ABCA3, IGLL1, MAP2K2, AASDHPPT, DNAH5, PIGU, DNAH3, ERICH6B, TTC34, PCYT1A, COL8A2, ANKRD35, EPHB1, CEACAM18, NLRP3, FAT2, KANK1, CENPF, AKAP9, RPS6KA4, OVCH1, RREB1, DISP1, SUPT5H, GPNMB, ANKS6, SFXN5, CD48, PADI2, FAM149A, NPAT, ZMYND8, ABCA2, PIR, FBXW4, CELF4, ANAPC4, GDF5, ERCC4, MME, MAPK6, FRA10AC1, ZNF804B, ITIH3, SGMS1, LEO1, KLHL3, ZNF286A, SYT9, ABCC8, ADGRG6, DSPP, CEP170B, SEMA3C, HAVCR1, IER2, FARP2, RFLNB, MMD2, SCGB3A2, DFFB, SDK1, TAF2, PTPRN2, CCDC34, XIRP2, NAAA, ACTN2, IL17RC, LCE1F, NEDD1, OGFOD1, DHRS12, MTRF1L, COLGALT2, USP4, CRABP1, CCDC124, QSOX2, IFNAR2, L3MBTL1, PTGIS, USP19, ELOB, ARHGAP30, ADAMTS5, RIF1, ENTREP2, LZTS2, PEBP4, SCP2, COL6A1, NRBP1, CPXCR1, AQR, CD109, FUCA2, GINS2, PCDHA3, FGF6, PPP2R2C, ZNF568, EXOC6, KIAA0319L, EVC, NSMAF, CRH, RNASE4, TVP23B, CDC42BPA, MARS2, CSMD2, EXO5, YY1AP1, PPP1R17, UGT3A1, IMPA2, CCDC171, PTPA, NRBP2, CFAP221, METAP1D, CABYR, PRSS54, MSTN, MED12L, UTRN, C10orf53, ZNF236, VCAN, MC1R, SLC12A2, GAA, ZNF750, P2RX7, REC8, LRP6, PRDM6, KRT10, RUBCNL, OR4C12, SRSF2, VWA3B, EFCAB14, BBS9, KALRN, NPFFR1, CSGALNACT1, ADCY8, TAC4, SLC2A2, MAP4K4, ARVCF, CACNA1A, BPI, FAM193A, ATP8B4, SPARC, MYH4, PSMD1, ZNF135, OR10V1, SLC12A3, FOCAD, SBF2, EPN3, RRM1, DNAH14, TAAR2, MGAT1, SEL1L2, HELB, CASQ2, RNF133, STK25, MYO9A, MSH4, XRN2, LSM14A, WDR75, MYH1, GPR45, IREB2, NDUFA10, SORL1, PTGR1, SH2D1B, CAPN8, MYOCD, EXOC3L4, H1-10, DOHH, HERC2, CADPS, TPRX1, PLA2G15, DHX36, CEP350, PKD1L2, NEDD4, RBM27, TBC1D31, ZNF28, AKNAD1, MOGAT1, SIM2, SLC29A4, ERN1, HRC, CACNB1, MDGA2, MEF2A, SNX18, IRAG2, CADPS2, PRMT3, ITPKA, COL6A2, OR6X1, FCAMR, ASPA, KCNJ1, COL7A1, LGI4, IL37, ADGRB1, PEX14, GNAI1, CMIP, EXPH5, CFAP58, SORCS3, FREM1, HIPK4, GLMN, TAP1, PVALB, FMO3, FAAH, PTPN13, CTNNA3, OTOF, PLCL2, NT5C3A, TEKT1, TRUB1, HIPK3, AGO2, IMP3, SHROOM4, DKK3, PRRT1, CLEC4F, TRAPPC9, KIF7, TRAP1, DNER, PAX7, PRKAR2B, CCDC13, SHANK1, SCN4A, LCMT1, ZNF836, RNF43, CEMIP2, CYTIP, ZC3H13, ZNF496, XRN1, RENBP, FIRRM, UTY, PALLD, MTMR7, FAS, TAS2R10, HDHD3, PDZD2, TAPBPL, MGA, TXLNB, EGLN1, R3HCC1L, CEP250, MAP3K9, GCNT2, CCDC89, DBX2, MATN3, AHNAK2, CCDC38, INSYN2B, FLOT2, VIPAS39, MAPK15, TRA2B, PDE2A, IMMT, VSIG2, ADARB1, ANXA6, RGS19, PEX7, PLA2G4A, MGAM, TBC1D9B, CACNB2, HLA-DRA, ENPP2, FOXL3, ST8SIA3, MGST1, ZNF300, KATNB1, VWDE, CCDC86, HLA-C, PER3, ACADL, NCKAP5, MAP3K7, SSR1, SH3TC2, GTF2B, MUC6, SZT2, KBTBD8, PLA2G2F, OR52B4, KRTAP6-3, POMZP3, MRGPRE, PPL, CDCP1, PLEKHA5, ITGB4, CRYBG1, CENPO, AMBN, ALK, ERV3-1, NRG2, DUOX1, HLA-B, ZFPM2, LAMA3, NKX2-6, DYNC2I2, MRPL4, ZFP62, GH1, RBPJL, TTC16, SLC4A1, ZMYND11, TUBA8, COL6A5, DCAF4, FRAS1, PGLYRP4, MRPS28, GFPT2, RLN1, RBM20, PLCH1, PLAGL1, MAP9, PIK3R1, PHRF1, TMEM185B, PCGF3, PRSS3, CFAP45, SLC61A1, TMEM135, SEC14L1, ADAMTS18, ALPK2, CDH23, MYOM3, TRH, CLSTN3, TFF1, ENPP6, ZNF880, CACNA1B, FNBP1, UBASH3A, PDE10A, THRAP3, BCKDHB, NTF3, SLC27A4, KCNH7, ZFYVE26, MZF1, MT1E, FAT1, PROP1, CSF2RB, BOC, RORB, HELZ2, ZFP42, SIGLEC1, PARN, TBATA, PDS5B, DOCK11, ATP13A5, ZFP64, VTA1, ANKMY2, KRTAP10-10, MAPT, KCNJ6, GABRA1, RPRD2, ATP6V1B1, ROR1, AMTN, DNMT3A, RGS12, VXN, CA3, ZNF454, AFF3, BEST3, SORBS1, CCDC158, LRRIQ3, OVCH2, IGF2R, BMP1, BATF3, OR7A10, KRTAP4-8, LRRC7, UNC13C, ACAN, PDXK, NLRC3, INPP4A, PAX5, CHSY3, ZNF280C, MN1, GNG2, CCDC17, TEX29, SMOX, HMGN5, OPRPN, FHIP1B, CLTCL1, ZNF462, OR4E2, CALCR, ADAMTS9, MFSD1, FBXO16, NLRP11, PRELID3A, CACNA2D3, SYCE1L, TMPRSS11E, ZNF883, DEFA4, DNAJA2, PFKL, SDSL, RBMXL2, MISP, ZEB1, PLCH2, SDK2, RBM19, RIT2, TLN2, TMEM131L, FANCD2, TBC1D32, SLC30A9, SLC38A10, C20orf96, TBC1D14, KCNT1, BICDL1, APOB, TRIM16, MYO10, DHX35, GRIP2, CNTNAP4, RTL1, CLDN6, SMG1, OR51G2, CPNE1, FCRL5, SORT1, AURKA, SNAP47, ELF1, TRIML2, DDI1, NLRX1, SIDT1, PNPLA2, MAP3K20, FHIT, AXIN2, RAB40A, DCAF8L1, ZNF630, NBEAL2, AGRN, CD14, ZBTB41, CD22, AFAP1, ATP1B2, NLRP6, ANKRD33, ZNF829, GPATCH1, GPLD1, PDLIM1, BMP15, ADD3, XPR1, TRIB3, CSTF2T, CPEB2, MCUR1, NADSYN1, PKD1, STK32C, TEX15, ZNF648, REDIC1, MSH2, IPO9, TMTC4, MATR3, BAIAP3, NUP43, CD163, RNF113B, TFR2, ZFHX3, TSHZ2, HLA-DQA2, PANK1, CRMP1, CACNA2D1, OLIG3, CUL4A, COL4A2, CDC25B, DNHD1, FER1L6, JAML, ATP8B3, FLG, SLC13A5, ATF6B, ADH1C, CRHBP, METTL21A, EYS, SHROOM1, DYNC2I1, RPA1, METTL27, IGDCC4, OSBPL5, AQP2, PATJ, IGSF11, SGK2, FIGN, SLC38A12, TGM1, UGT1A4, COL6A6, NOC3L, ADAMTS17, LRRC14, APH1A, ADGRE2, COLEC11, ZBTB1, OGFOD3, TRIML1, SH3BP4, C6orf89, LRP1, OR3A2, LMF1, TGFBR3, PIWIL4, CSMD1, MCM10, ADRA1B, TNIP1, HOMER3, ZNF385D, CCAR1, FNDC7, VRTN, RANBP17, COL22A1, CALHM6, PZP, DNAJC13, GALE, ZCCHC24, ACTR2, GSTA1, PAF1, GPC1, C1orf87, RYR2, ALOXE3, TACC3, GLTPD2, DDX4, GRHL1, STARD9, ATP1A2, LCE5A, PER2, ENAH, KCNV2, LAG3, IRS4, CLHC1, RAPGEF5, MAB21L3, COL5A1, TARBP2, ADCY3, HTR3D, DNAH17, ACSBG2, VPS18, INPP5B, NOX3, TAF4B, DHRS4L2, CCDC91, CCNA2, H1-3, OR5AC2, JAKMIP3, MORC3, MCUB, GADD45GIP1, OR5W2, ITGA11, EIF3L, MINK1, ACACB, ANKZF1, SPIC, FMN2, GATB, PPP1R12C, NLRP13, RELN, EGLN3, BRD10, CIITA, NUDT12, C2CD4B, GGN, WDR88, HLA-DRB1, HTN3, GARIN1A, SRRM2, ZNF93, HNRNPCL4, TRIM6-TRIM34, SLC7A2, TACR3, LRRC3, ETV1, SCAP, DSC2, SEMA4B, SLC45A2, MYH9, HRNR, PRSS41, MITD1, ATF7IP, PLCB4, MAST2, FOXQ1, DGKH, GNA15, RASA3, ZNF133, OR52J3, TBX18, GALC, NAMPT, SASH1, CGNL1, DHRS7, ZNF221, IGFN1, CLEC17A, UGT1A6, KCNQ1, HRCT1, MYBPC1, NT5E, DUSP16, PLEK, ASB15, DDX20, SHROOM3, KCNC4, PCOLCE2, PRKD1, ZC3HAV1, TBC1D16, SP100, MRNIP, CIZ1, FERD3L, USH2A, DPP6, FOXI2, PDE4A, MPHOSPH6, KCNK13, SMPD1, ABI1, SPATS2L, KIR2DL3, ZNF14, PLXNA2, TRMT2A, MDGA1, EGFR, KRT8, PSAT1, NKX3-2, P3H1, ANKK1, MUC2, IL4R, DYNC1I1, PTGES2, HDAC7, SLC7A14, SVOPL, DHDH, COG3, RNF26, RTEL1, OPN4, ZNF479, HSD17B3, NOL11, NOL4, RIMBP2, SYNE2, POU2AF2, SOX21, CMTR2, VPS4B, SLC34A3, CDRT4, SEH1L, SULF1, ARHGEF10L, MLXIP, EIF2AK4, SYT3, AP1G1, FSCB, CCDC54, ZNF442, DSG1, TMEM63B, MEX3D, MS4A1, TSNARE1, APAF1, ACER2, ZNF333, GHITM, C1orf94, TMEM132C, FGFRL1, IRF3, DMTF1, C1orf174, ADAMTS12

Column: 41467_2019_10482_MOESM11_ESM.xlsx-Supplementary_Data_8-Unnamed_4
Caption: burden test, we identified NF1 as the gene with the smallest P value among non-5**8**  Supplementary Data 8
Genes (5): CACNA1E, NF1, HUWE1, ARFGEF1, STXBP5L
